Paper: PMC7186480
Gene lists read by software from the paper's tables and supplementary files (Rummagene). Names were converted to human gene symbols, whatever the organism studied; row order is not kept.

Column: Table_2.DOCX-0-Genes
Caption: transcriptomes of AMCTs and AMTBs infected with clinical isolates UT127 and UT205 (Figure 1B). **Supplementary Table 2**  Click here for additional data file
Genes (139): ADM, ADORA2A, AIM2, ANKRD22, APOL3, ARID5B, B4GALT5, BCL3, BIRC3, BTG1, BTG3, CABLES1, CCL2, CCL20, CCL3, CCL3L1, CCL3L3, CCL4L1, CCL4L2, CCL5, CCL8, CCR7, CD274, CD40, CD80, CD83, CKB, CSF2, CSRNP1, CXCL1, CXCL10, CXCL11, CXCL5, CXCL8, CXCL9, CYP27B1, DENND5A, DHRS3, DUSP5, EBI3, EDN1, EHD1, EPSTI1, FCGR1A, FSCN1, G0S2, GBP1, GBP2, GBP4, GBP5, GCH1, GJB2, GK, GPR132, GPR34, GRAMD1A, HCK, HELZ2, HES2, ICAM1, IDO1, IER3, IFI44L, IFIH1, IFIT1, IFIT2, IFIT3, IFNG, IFNGR2, IL10RA, IL15, IL15RA, IL1A, IL1B, IL23A, IL27, IL4I1, IL6, IL7R, IRAK2, IRF1, ISG15, ISG20, ITGB8, KYNU, LAMP3, MARCKS, MCOLN2, MTHFD2, MX1, MYO1G, NAMPT, NBN, NEMP1, NEURL3, NFKB1, NFKBIA, NFKBIE, NFKBIZ, NIBAN1, P2RX7, PDE4B, PDK4, PIM1, PSTPIP2, PTGER4, PTGS2, RFTN1, RIPK2, RNF144B, RNF19B, RSAD2, SERPINE2, SLAMF1, SLAMF7, SLC25A24, SLC2A6, SLC39A8, SOCS1, SOD2, STAT4, STX11, TAP1, TBC1D2, TNF, TNFAIP2, TNFAIP3, TNFAIP6, TNFAIP8, TNFRSF21, TNFRSF9, TNFSF10, TNIP1, TNIP3, TRAF1, WARS1, WTAP, ZC3H12A, ZSWIM4

Column: Table_3.XLS-Upstream_regulators-2000-2019_QIAGEN_All_rights_reserved
Caption: A complete list of all the enriched pathways for each condition is shown in **Supplementary Table 3**  Click here for additional data file
Genes (41): ANXA2, APOA1, CCL2, CD274, CD40LG, CDKN2A, CLEC7A, CUX1, FASLG, GMFG, HCK, HSPD1, IFNG, IL1B, IL27, IRF1, IRF3, IRF7, MAP2K3, MTOR, NLRC4, OSM, PDCD1, PKM, PTGS2, PTPN22, RELA, S100A10, SCARB1, SOCS3, STAB1, STAT3, STK11, TLR1, TLR2, TLR3, TLR4, TLR8, TNF, TP53, TXN

Column: Table_1.DOCX-0-Gene
Caption: DEGs (Figure 1A). A full list of DEGs for each group is provided in **Supplementary Table 1**  Click here for additional data file
Genes (96): ADORA2A, APOL3, BCL3, BIRC3, BTG1, BTG3, CABLES1, CCL20, CCL3, CCL3L1, CCL3L3, CCL4L1, CCL4L2, CCL5, CCL8, CCR7, CD40, CD80, CKB, CXCL1, CXCL10, CXCL5, CXCL8, CYP27B1, DENND5A, DHRS3, DUSP5, EBI3, EDN1, EHD1, FSCN1, GBP1, GBP2, GBP4, GBP5, GCH1, GJB2, GPR34, GRAMD1A, HCK, HES2, ICAM1, IDO1, IER3, IFNGR2, IL1A, IL1B, IL23A, IL6, IL7R, IRAK2, IRF1, ISG20, ITGB8, KYNU, MARCKS, MCOLN2, MYO1G, NAMPT, NBN, NEMP1, NEURL3, NFKB1, NFKBIA, NFKBIE, NFKBIZ, NIBAN1, P2RX7, PDE4B, PDK4, PSTPIP2, PTGER4, PTGS2, RIPK2, RNF144B, RNF19B, RSAD2, SLAMF1, SLAMF7, SLC25A24, SLC2A6, SLC39A8, SOD2, TAP1, TBC1D2, TNF, TNFAIP3, TNFAIP6, TNFRSF21, TNFRSF9, TNIP1, TNIP3, TRAF1, WTAP, ZC3H12A, ZSWIM4

Column: Table_1.DOCX-1-Gene
Caption: DEGs (Figure 1A). A full list of DEGs for each group is provided in **Supplementary Table 1**  Click here for additional data file
Genes (90): ADM, APOL3, BCL3, BIRC3, BTG1, BTG3, CABLES1, CCL2, CCL20, CCL3, CCL3L1, CCL3L3, CCL4L1, CCL4L2, CCL5, CCL8, CCR7, CD40, CD80, CXCL1, CXCL10, CXCL11, CXCL5, CXCL8, CYP27B1, DUSP5, EDN1, EHD1, FSCN1, G0S2, GBP1, GBP2, GBP4, GBP5, GCH1, GPR34, GRAMD1A, HCK, ICAM1, IDO1, IER3, IFNGR2, IL10RA, IL15RA, IL1A, IL1B, IL4I1, IL6, IL7R, IRAK2, IRF1, ISG20, ITGB8, KYNU, MARCKS, MCOLN2, MYO1G, NAMPT, NBN, NEURL3, NFKB1, NFKBIA, NFKBIE, NFKBIZ, P2RX7, PDE4B, PDK4, PSTPIP2, PTGS2, RIPK2, RNF144B, RNF19B, SLAMF7, SLC25A24, SLC2A6, SLC39A8, SOD2, TAP1, TBC1D2, TNF, TNFAIP2, TNFAIP3, TNFAIP6, TNFRSF21, TNFRSF9, TNIP1, TNIP3, TRAF1, WTAP, ZC3H12A

Column: Table_1.DOCX-2-Gene
Caption: DEGs (Figure 1A). A full list of DEGs for each group is provided in **Supplementary Table 1**  Click here for additional data file
Genes (104): ADM, AIM2, ANKRD22, APOL3, ARID5B, B4GALT5, BCL3, BIRC3, BTG1, CCL20, CCL3, CCL3L1, CCL3L3, CCL4L1, CCL4L2, CCL5, CCL8, CCR7, CD274, CD40, CD80, CD83, CKB, CSRNP1, CXCL10, CXCL11, CXCL8, CXCL9, DENND5A, DUSP5, EBI3, EHD1, EPSTI1, FCGR1A, GBP1, GBP4, GBP5, GCH1, GK, GPR132, GPR34, GRAMD1A, HELZ2, ICAM1, IDO1, IER3, IFI44L, IFIH1, IFIT2, IFIT3, IL10RA, IL15, IL15RA, IL1A, IL1B, IL23A, IL27, IL6, IL7R, IRAK2, IRF1, ISG20, LAMP3, MCOLN2, MTHFD2, MX1, NAMPT, NBN, NEMP1, NEURL3, NFKB1, NFKBIA, NFKBIZ, P2RX7, PDE4B, PDK4, PIM1, PSTPIP2, PTGS2, RFTN1, RIPK2, RNF144B, RNF19B, RSAD2, SLAMF1, SLAMF7, SLC25A24, SLC2A6, SOCS1, SOD2, STAT4, STX11, TAP1, TNF, TNFAIP2, TNFAIP3, TNFAIP6, TNFAIP8, TNFRSF9, TNFSF10, TNIP1, TRAF1, WARS1, ZC3H12A

Column: Table_1.DOCX-3-Gene
Caption: DEGs (Figure 1A). A full list of DEGs for each group is provided in **Supplementary Table 1**  Click here for additional data file
Genes (59): APOL3, BIRC3, CCL2, CCL20, CCL3, CCL3L3, CCL4L1, CCL4L2, CCL5, CCL8, CCR7, CSF2, CSRNP1, CXCL10, CXCL11, CXCL8, CXCL9, EPSTI1, GBP1, GBP4, GBP5, GCH1, HELZ2, ICAM1, IDO1, IER3, IFIT1, IFIT2, IFIT3, IFNG, IL1A, IL1B, IL6, IL7R, IRF1, ISG15, ISG20, MARCKS, MCOLN2, MX1, NAMPT, NEURL3, NFKBIA, NFKBIZ, P2RX7, PDK4, PSTPIP2, PTGS2, RNF144B, RNF19B, RSAD2, SERPINE2, SLAMF1, SLC2A6, SOCS1, SOD2, TAP1, TNF, TNFAIP6

Column: Table_1.DOCX-4-Gene
Caption: DEGs (Figure 1A). A full list of DEGs for each group is provided in **Supplementary Table 1**  Click here for additional data file
Genes (18): BIRC3, CCL3, CCL3L1, CCL3L3, CCL4L1, CCL4L2, CCL5, CCR7, CXCL8, IER3, IL1B, MARCKS, MCOLN2, PTGS2, SERPINB2, SLC2A6, TNF, TNFAIP6
